Gene lists read by software from the paper's tables and supplementary files (Rummagene). Names were converted to human gene symbols, whatever the organism studied; row order is not kept.

Genes (6): CYP11A1, CYP11B1, CYP11B2, CYP17A1, CYP21A2, HSD3B2
Column: fendo-07-00024.nxml--Unnamed_0
Caption: direct the transcription of steroidogenic genes in response to ACTH will be described (Table **1**)  Promoter elements implicated in basal and ACTH/cAMP-regulated expression of steroidogenic genesStARCYP11A1CYP11B1CYP11B2CYP17A1CYP21HSD3B2

Paper: PMC4810002
